Gene lists read by software from the paper's tables and supplementary files (Rummagene). Names were converted to human gene symbols, whatever the organism studied; row order is not kept.

Genes (10): AMFR CBX4 MARCHF1 MID1 NEDD4L PIAS1 PRKN SOCS1 TNFAIP3 TRIM27
Column: main.nxml-Table_1-E3_ubiquitin_ligase

Genes (9): CISH GATA3 GTF2I IRS2 NLRP3 OGT PPP2CA ROCK2 STAT6
Column: main.nxml-Table_1-Targeted_protein

Paper: PMC12395987
